Source: Rummagene, which extracts columns of genes from supplementary tables. Genes are given as human symbols even where the study used another organism, and not in the table's order.

Genes (9): TLR1 TLR2 TLR3 TLR4 TLR5 TLR6 TLR7 TLR8 TLR9
Column: microorganisms-08-01804.nxml--TLR
Caption: TLR4, MyD88, IL-8, iNOS, MMR, TNF-α or IL-10 (Thermo Fisher Scientific, Waltham, MA, USA) (**Table 3**)  RT-PCR primer sequences for interested genesGAPDHTLR2TLR4MyD88iNOSIL-8TNF-αMMRIL-10

Paper: PMC7698335
